Gene lists read by software from the paper's tables and supplementary files (Rummagene). Names were converted to human gene symbols, whatever the organism studied; row order is not kept.

Genes (9): FOXF1 ACAN COL2A1 SOX9 KRT18 KRT19 GAPDH KRT8 MRPL19
Column: TERM-13-1406.nxml--Gene
Caption: ultraviolet spectroscopy (NanoDrop, Thermo Scientific) and cDNA synthesized as previously described (Burrow et al., **2**)  Quantitative polymerase chain reaction primer and probe sequences used in this studySOX9COL2A1ACANKRT8KRT18KRT19FOXF1GAPDHMRPL19

Paper: PMC6771973
